Paper: PMC10761427
Gene lists read by software from the paper's tables and supplementary files (Rummagene). Names were converted to human gene symbols, whatever the organism studied; row order is not kept.

Column: Table_1.xlsx-ADCs-Target_Antigen
Caption: ultimately leading to enhanced efficacy of ADCs and improved clinical outcomes (33, 34) ( **Supplementary Material 1**)  Click here for additional data file
Genes (17): CCR2 CD70 CDCP1 CDH6 DLL3 ENPP3 ERBB2 FOLH1 IL2RA ITGB6 ROR1 SDC1 SLITRK6 STEAP1 TACSTD2 TF TNFRSF8

Column: fonc-13-1259784.nxml--Target_Antigen
Caption: efficacy and the immense potential of ADCs in treating end-stage cancer (19, 20) ( **Table 1**)  Antibody-Drug Conjugates approved by the FDACD33CD30HER2CD22CD79bNectin-4Trop-2BCMAEGFRCD19Tissue factorFRα
Genes (7): CD19 CD22 CD33 EGFR ERBB2 TNFRSF17 TNFRSF8
